Paper: PMC4450138
Source: Rummagene, which extracts columns of genes from supplementary tables. Genes are given as human symbols even where the study used another organism, and not in the table's order.

Column: v1.xml-Table1-Humanname
Genes (6): AIM2, FCER1G, FCGR2A, FCGR2B, FMN2, IFI16
